Paper: PMC5342003
Source: Rummagene, which extracts columns of genes from supplementary tables. Genes are given as human symbols even where the study used another organism, and not in the table's order.

Column: oncotarget-07-73618.nxml--Gene_symbol
Caption: value < 0.6, respectively. Relative quantification values of these genes are summarized in Table **3**  Relative quantification (RQ) of differentially expressed genes using biological significance (> or < 1.5-fold: RQ > 1.5 or RQ < 0.6 respectively)GenesMAPK3Cell cycleCCNA1CCND10.7 ± 0.3MMP9ABCG2*SUM-1315mAbs + TKIsSignaling pathwaysPIK3CAPTENMAPK1E2F1CDK2CDKN1C *0.5 ± 0.1ABCB1
Genes (47): ABCB1, CDKN1C, CDKN1A, CCNE1, GAPDH, CDK4, PTEN, MAPK3, CDK6, ERBB3, BAX, FOS, CDK2, RB1, NOS2, CDKN2A, CDH1, KRAS, BCL2, AKT1, PLAU, VEGFA, CCND1, XIAP, EGFR, MMP9, MYC, ABCG2, CHEK1, BRCA1, CASP9, PIK3CA, PARP1, CDKN1B, MTOR, MET, CCNB1, CHEK2, MAPK1, CASP8, CCNA1, PARP2, TP53, E2F1, IGF1R, BRAF, CASP3

Column: oncotarget-07-73618.nxml--MDA-MB-231
Genes (13): CASP8, CCNA1, BCL2, PIK3CA, CHEK1, MMP9, MTOR, AKT1, PARP1, MAPK1, MAPK3, MYC, EGFR

Column: oncotarget-07-73618.nxml--Unnamed_4
Genes (10): MMP9, CCNA1, CDK2, ABCB1, PTEN, E2F1, PIK3CA, MAPK3, MAPK1, CCND1
